Paper: PMC7377140
Gene lists read by software from the paper's tables and supplementary files (Rummagene). Names were converted to human gene symbols, whatever the organism studied; row order is not kept.

Column: JEHP-9-152.nxml--Challenge_number; JEHP-9-152.nxml--i
Caption: placed on the top level in case the reachability and intersection sets are identical.[20] **Table 7**  The first iteration to find levels of clinical educators’ recruitment challengesC1C2C3C4C5C6C7C8C9C10C11C12C13C14C15C16C17C18C19
Genes (11): C4A, C5, C3, BBS9, C6, PLAC8, C12orf57, C7, C2, SUPT20H, C9
